Paper: PMC11669038
Gene lists read by software from the paper's tables and supplementary files (Rummagene). Names were converted to human gene symbols, whatever the organism studied; row order is not kept.

Column: Table1.docx-0-Transcript
Genes (7): RPLP0 CCL2 IL10 CXCL2 IL6 CXCL10 CCL20
